Gene lists read by software from the paper's tables and supplementary files (Rummagene). Names were converted to human gene symbols, whatever the organism studied; row order is not kept.

Genes (15): ATM, BRCA1, BRCA2, BRIP1, CASP8, CDH1, CHEK2, FGFR2, LSP1, MAP3K1, PALB2, PTEN, RAD51B, RAD51C, TP53
Column: tacg-4-011.nxml--Known_gene_region
Caption: such low-penetrance loci involved in cancer, including at least 17 related to breast cancer (**Table 1**)  Known breast cancer susceptibility genes and regionsBRCA1BRCA2TP53ATMBRIP1CHEK2PALB2RAD51CPTENSTK11 (LKB1)CDH1FGFR2TOX3 (TNRC9)/RBL2MAP3K1LSP18q242q35CASP8SLC4A7/NEK10?COX11/STXBP4?MRPS30?NOTCH2/FCGR1B?RAD51L1CDKN2A/CDKN2B?MYEOV/CCNDL?ZNF365?ANKRD16/FBXO18?ZMIZ1?

Paper: PMC3681174
